Source: Rummagene, which extracts columns of genes from supplementary tables. Genes are given as human symbols even where the study used another organism, and not in the table's order.

Genes (669): PIK3R4, AGTR2, TUG1, SERPINB5, BTRC, IL7, TRIM24, SELPLG, TOLLIP, LCN2, TPBG, CD37, CDCA4, PTGER3, FGF2, MMP1, CXCL6, PRKCD, PRKCQ, EDN1, PMEPA1, BDKRB1, PF4, BCL2, IKBKG, PIK3CB, FOS, CD160, PLA2G5, B2M, ANXA5, MALT1, IL9, JAG1, GYS1, PTAFR, CXCL16, IL12A, PPP3CA, MMP16, NR3C1, ITGAM, FASLG, SFXN1, NFATC2, CD164, DCC, AXIN2, CNTN1, SMAD3, SELE, IFNA2, TP53I3, IKBKE, MAP2K6, CYP1A2, KLKB1, CCL22, MYH9, LTB4R, ALCAM, CCR1, CD86, CD14, BCL2L1, CD5, CD8B, CXCL1, LMO2, MMP12, KIT, ITGA5, CSF3, TERT, IRAK3, IL11, PRKCE, KLK1, TNFRSF4, MMP11, MAPK10, PPP3R1, CSF1R, FASN, TRAF3, TCF7, IL1B, GNRH1, IL15, SEPTIN6, APLNR, PIK3R3, CD63, NRIP1, APC, CDKN2B, FAT1, CDKN1B, KISS1, TRADD, GNA13, CEBPB, TBXAS1, CTLA4, ETV4, XCR1, ITGB1, CD24, TAL1, EGR1, VWF, ANXA3, TIAM1, LEF1, C5AR1, MAP2K5, ATF2, PRKD3, CD68, NR4A3, ACE, IL5, MRAS, GNA11, IRF1, RPLP0, EN1, IL2, CD163, CD2, TLR3, CREB1, CXCL2, PIK3R5, GATA1, BRCA1, MAPK3, NME1, UBC, PLCB2, CCND1, CCL20, IL33R, SKI, WNT3A, CACNB4, CD79B, TEK, TANK, MAPK12, MTSS1, CXCL13, IKBKB, CXCR4, PTGES, TNFRSF1A, ENPP2, DLL1, ITGA3, HDAC9, IL2RB, CCR7, PNN, XCL1, PAX5, CXCL9, NIBAN3, STIM2, ISCU, CCL4, TRAF5, S100A4, HOXA1, ZNF675, PECAM1, TSHR, SPP1, MET, MAP2K2, PLCB4, LTA, NT5E, CCL2, TNFSF13B, MMP15, CASP8, TNFSF10, CARD14, MAPK6, HDAC5, PRKD1, HRH3, MAPK1, MYD88, RBP1, GREB1, CCL24, CREBBP, NR4A1, PIK3C2A, CCL26, HPSE, SPARC, CD22, CLCF1, CD3E, CDH1, TNFRSF8, VAV1, JAK1, PTGIS, NOTCH1, PTCH1, HAS1, CSF2, MYH10, PIK3CA, CD74, LYPD3, ALOX5, LEP, KISS1R, CXCL11, HMOX1, IRAK4, ALOX12, PTPRC, ITGA7, PTGFR, AKT1, NF2, NFKBIB, CCN2, CCL25, EIF3E, MDM2, SHC3, PLCD1, ST6GAL1, MAPK11, MAPK7, MSL1, SERPINE1, FADD, XAF1, KLRB1, IL25, RETN, IFNK, PRF1, AIMP1, CD28, FCGR1A, GNAQ, ITGA1, HTR3B, GUSB, UBXN11, MTA1, MTA2, BAX, CCN4, TLR1, CD83, HRH1, NFKBIE, HPGD, TNFRSF10A, SOS1, CKLF, TNFRSF1B, CXCL8, PRKCG, ETS1, CD1D, PRKCI, NFKB1, CCR4, GNLY, NKIRAS1, CD3G, CCL17, SSTR2, TNFRSF18, TIMP1, RET, PLA2G4C, BDKRB2, BANK1, SOS2, PPBP, INHBA, IL31RA, IFNA8, DYNC1LI2, BIRC3, CD79A, GATA2, PDE4C, NAIP, LTBR, TIMP3, CACNA2D1, KLRC1, PIK3CD, HTATIP2, IFNA17, FLT3LG, PPP3CC, NCOA6, BLNK, TAB1, ELK1, THBS3, TNFRSF11A, APOBEC3A, IL13, TPT1, TWIST1, GZMB, MMP7, LY96, STAT1, IER3, TMPRSS4, CTNNB1, AGTR1, TBXA2R, IL1RAPL2, KLK2, TNFRSF10B, DYM, LIF, ICAM1, RBL1, IFNA7, PDE4D, PDE4A, ICOSLG, ADAMTS8, CCL1, ETV6, CMTM1, SPG7, MMP8, PTGER2, TLE3, GNB3, IL2RA, CCR5, CDA, MMP14, KLRD1, CCR3, ECM1, BMP2, CCL19, CD1C, BRMS1, CDKN2A, CTSK, SHC2, PFDN5, IL17A, MIF, PLCE1, JUN, ITGB2, IFNA16, TIMP4, CCL16, MGAT5, SNCG, PLA2G1B, HIF1A, MAPK13, LTA4H, HSPB1, GK, IL2RG, PPARG, PTGDR, CD27, CEBPG, SHC1, NOTCH2, IL1A, IFNA1, FCER2, NFKBIA, TNFSF14, DAPK1, CD70, MMP9, ITGB5, INHA, CD96, CD3D, CCR10, NACA, CSF1, MAP3K14, KLK14, STAT3, KLK15, IFNA6, THBS2, IGF1, STAT4, CD209, PRKCZ, IFNGR1, SMAD7, IL10, RRAS2, SMAD2, TLR6, SLIT2, PLCG2, MS4A1, MAP2K3, MAPK14, JAG2, CCL23, EPHB2, PLCB3, GNB1, CR2, CXCR3, PLA2G2A, LTB4R2, CACNA1C, CLEC3B, PLA2G10, MAL, PLA2G2D, TLR9, CD38, CD34, NFKB2, MMP13, RELA, TNF, ITIH4, VEGFA, CXCL14, FZD1, CD19, CX3CL1, CCL7, PIK3R2, TRAF2, PIK3C3, CHUK, HCAR1, TLR7, KDR, GDF5, CD247, THBS1, IL3, CD6, MMP10, HDAC7, NFATC4, ADRB2, IGFBP3, FAS, CD40LG, A2M, CD82, PTGS1, MAPK8, PSCA, TRAF4, RELB, ADAMTS1, NFAT5, IL16, CCR2, LRP2, NKIRAS2, ICAM2, BIRC5, TCF20, GNA12, RUNX1, CDKN1A, DPP4, CYSLTR1, IRAK1BP1, SET, TGFB1, IRAK2, IL6ST, MAP2K4, SGCE, LTF, TPSB2, JAK3, NRAS, HRH2, TLR2, TRAF6, PDE4B, CXCL3, MAPK9, EPHX2, PDCD1, SYK, CCRL2, CTBP1, ITGA2, ANOS1, PTEN, GNAS, ADRB1, CD69, CD244, EDARADD, ITGB3, CDK2, CCL11, RIPK1, CD40, PIK3C2B, RBPJ, CES1, SELP, TNC, MYC, IL18, MCAM, CYP19A1, ITGAV, ZFP36, CD80, CD8A, IRAK1, HTR3A, RHOC, LCK, IL1RAP, RBL2, ITGA8, PLCG1, BCL3, ADAMTS13, CCL8, ASH2L, PTGS2, CEBPE, STAT5B, TNFSF11, CD4, TLR8, MAP3K1, PRKCH, PIK3R1, HSF1, MMP2, ITGB4, RAF1, CTNND2, CCL5, CD72, GADD45A, TNFAIP3, PIP4K2B, BAG3, FN1, NOTCH4, WNT1, CD44, CCL21, MAP2K1, IL4R, CCL3, VPS18, FXYD5, IL1R2, PPP3CB, JAK2, S1PR1, VCAN, ODC1, BCL10, CBFB, PLA2G7, ITGAL, BIRC2, KITLG, CYP7A1, CTSL, TGFBR2, CCL18, REL, TIMP2, MAP3K7, SMAD4, MC2R, ICOS, IFNG, CASP1, ACKR1, CD276, FOXA2, SELL, PRKCA, PPP3R2, CD1A, LST1, TLR4, MMP3, GRB2, IL12B, IRAG2, HK2, BMP4, TGFBI, ANXA1, CXCL5, CTNNA1, KLK3, RRAS, CCL27, HPRT1, VCAM1, TBX21, TNFSF15, IL12RB1, ERBB2, CFL1, BCL2A1, LTC4S, NFATC1, FCER1A, PIK3C2G, CHST15, PRKCB, CXCL10, HDAC4, MAP4K1, ITGA4, NOS2, CACNA1D, IL6, TRIM10, KNG1, SOCS5, CCL13, CXCR5, CD7, CACNB2, C9orf78, NFATC3, CARD10, IL4, PTGIR, IL1R1, S100A8, ENG, CXCL12, POFUT3, TBK1, IL20, CTNND1, CCL28, TRAF1
Column: pone.0123904.s002.xlsx-Sheet1-Gene_Symbol
Caption: previously identified by our laboratory [8] and 625 new candidate selected from the literature (**S1 Table**)  Annotated list with the 670 genes tested in the screening.For each of the gene is reported the official gene symbol, the full gene name, the RNA reference sequence database ID (RefSeq), the TaqMan assay ID (Life Technologies, Carlsbad, CA) used during the screening as well as, if any, the alternative assay used in phase 2 (TaqMan assay 2), and at last the genes selected for phase 2 screening.(XLSX)  Click here for additional data file

Genes (162): CCN2, TRIM24, DYM, MS4A1, MAPK10, KLK1, CXCL8, CD19, IL33R, MTA2, MAPK6, SOS1, PIK3R2, BIRC2, EPHX2, FN1, TSHR, GNA13, ITGB1, ITGB3, PPARG, TANK, IRF1, NOTCH4, CDCA4, S100A8, TIMP3, BANK1, JAK3, EDN1, RETN, B2M, CD34, TNFSF15, PTGIR, KLKB1, EDARADD, ITGAM, GNB3, CCL2, DYNC1LI2, ANXA3, PLCD1, HIF1A, CCR1, PLA2G4C, RPLP0, TUG1, GK, MDM2, CDKN2A, LST1, IKBKG, VPS18, BCL3, PIP4K2B, BIRC5, CASP8, NR4A1, CACNB4, RAF1, CES1, BTRC, PTGS2, LTF, ITGA1, ENPP2, MGAT5, ISCU, MMP9, NME1, TLR2, EIF3E, TRIM10, PPP3CB, CD80, IGF1, PDCD1, MAPK9, CDA, GATA2, CCR2, ITGA4, SET, IER3, LCN2, CXCL10, IL10, PDE4B, RHOC, XAF1, IL4, TLE3, GUSB, AXIN2, BCL2L1, CXCR3, MAP2K6, ITGB5, BCL10, CXCL11, CDKN1A, GREB1, TNFRSF10A, MYH9, PPP3R2, JUN, MAP4K1, PLCB4, A2M, BAX, EGR1, TNFSF13B, ITGA2, CTSL, FADD, CD63, FXYD5, BAG3, TCF20, PIK3C2A, KLK14, CCL3, SGCE, MSL1, IL1B, PFDN5, CXCL1, C9orf78, CD28, MAP2K3, HDAC4, RRAS2, APOBEC3A, TNFRSF10B, CREBBP, TLR8, CCL20, MCAM, ITIH4, NACA, MMP11, TRAF3, ITGAV, PTGES, UBXN11, SOCS5, CTNND2, HTR3A, CDK2, APC, TPT1, C5AR1, TPSB2, DLL1, RUNX1, STAT3, PECAM1, MYH10, NIBAN3, PTGER3, SERPINE1
Column: pone.0123904.s004.xlsx-table-Unnamed_0
Caption: a second assay to validate the measure obtained, were allocated in a single plate (**S3 Table**)  Summary of the univariate and multivariate analysis performed during phase 2 screening.In this phase 144 PBMCs samples, including 50 controls (Con), 46 adenomatous polyps >1cm (AP) and 48 CRCs stage I-IV (stage I-II, n = 24), were profiled with 163 genes. Univariate and multivariate analysis were conducted only on the 140 genes showing stable and reproducible measurements between the two phases. For the univariate analysis, the same settings explained in S2 Table were applied, and the results were reported similarly. Multivariate analysis was applied only for the discrimination of the main groups (CRC, AP, AP-CRC) from control one. It included KTS-pair and five different penalized logistic regression algorithms for variable selections and model fitting. Selection of a given gene by one multivariate method, for one particular group analysis, is indicated by 1, whereas non-selection is indicated by 0. The frequency by which each gene appeared during the analysis is summarized by the Multivariate Score, calculated by summing the gene presence in all combinations/fitted models for all group analyses. The score could range from 0 to 18 and genes with a score of at least two were retained to compile the final gene list. (nd: not determined, NA: not applicable).(XLSX)  Click here for additional data file

Genes (533): PPBP, CD72, MAP2K5, IL31RA, CXCL1, BCL2, CTSK, MTA2, S100A4, JAK1, MDM2, IKBKB, SERPINE1, HDAC9, DPP4, HIF1A, CD164, MAL, ETS1, THBS1, STIM2, PIK3C2A, CTLA4, S100A8, CXCL10, HDAC7, APOBEC3A, PMEPA1, IKBKG, SKI, TPT1, TRIM24, LCN2, GNRH1, RETN, TNFRSF11A, ASH2L, RELB, CD74, CASP8, PIK3CB, HDAC4, ADRB2, CDKN1B, CD79B, IRF1, NKIRAS1, CD7, TAB1, CR2, CD247, CD24, APC, PIK3R4, SMAD3, TLR3, IL1R2, VCAN, JAK2, CHUK, TPBG, PECAM1, PAX5, POFUT3, LMO2, GATA2, CCL4, IL4R, LTB4R, ADAMTS1, CDH1, CD19, TGFB1, MAPK9, CLCF1, SYK, KLRB1, FCGR1A, PRKCA, BIRC3, FCER2, CACNB4, S1PR1, CXCR5, MAPK11, LTA, IRAK3, NFKBIE, CCR3, SOS2, NFAT5, RUNX1, RBL2, CD14, AIMP1, CCR2, PLCB2, MYH9, MCAM, SPARC, TIMP1, ITGA3, CD27, TNFSF15, PRKCE, IL2RG, CXCL9, ALOX5, MMP9, ZFP36, C5AR1, NME1, CASP1, EPHB2, RIPK1, GNAQ, MAP4K1, CD1D, IL33R, MS4A1, CXCL3, TLR1, TGFBI, NAIP, NFKB1, HSF1, GADD45A, CDK2, PLCG1, SFXN1, CD28, CTNNB1, PPARG, VCAM1, CD163, GREB1, NFATC1, PIK3CD, EGR1, DYNC1LI2, PRKCD, KLKB1, TLR2, IFNG, NT5E, MAPK10, CCR7, ITGB3, CXCL2, PLCB3, GNLY, CCN2, STAT5B, CD209, CES1, FASLG, SMAD4, CXCL16, ENPP2, BCL3, TIMP2, TNFSF13B, NFKB2, TNFRSF18, TLE3, TBX21, CD22, TRAF3, ADAMTS13, ITGB2, MRAS, NFKBIA, IL1R1, MAPK1, KLK14, CCL3, STAT3, PIK3CA, MAP2K3, CD4, GZMB, CD40, BAG3, KIT, PLA2G4C, IRAK1, NRIP1, SPG7, NR4A3, TRAF5, IRAK1BP1, BTRC, NACA, VAV1, SELP, TRAF1, CKLF, PRF1, IL2, CCL5, CEBPE, KLRD1, PTGIR, GNAS, IRAK4, MTA1, LTB4R2, RRAS2, PRKCZ, PTGS2, CD38, KITLG, DLL1, TP53I3, CDA, ITIH4, ALCAM, NFATC3, TLR8, KLK1, MMP14, RRAS, RELA, DYM, TNFSF10, CD8B, TLR9, HOXA1, IL2RB, PIK3R1, LEF1, ACE, ITGA5, TLR6, MYC, SET, PTCH1, TNFRSF10A, ITGA4, TRAF2, PRKCQ, VEGFA, BRMS1, LTF, PTAFR, ITGA2, PPP3R1, CDKN2A, LCK, NFKBIB, CD86, MAPK3, CD2, ITGB1, TUG1, CXCL11, MMP1, ST6GAL1, CSF2, CTNND1, JAK3, TOLLIP, JAG1, ELK1, IER3, SOCS5, SEPTIN6, MAPK6, FN1, MAP3K7, XCR1, CCR1, ITGAV, ANXA3, IL18, PTGS1, MAPK13, TANK, PTGDR, REL, IRAG2, LY96, PLA2G7, CD34, IL7, PDE4B, FADD, FOS, IL10, ALOX12, MYH10, FGF2, HPGD, HSPB1, PRKCB, CCL28, THBS3, CDKN1A, TCF7, CD44, CXCR4, CTBP1, FXYD5, ICAM2, GRB2, TIMP3, ETV6, ICOSLG, MAP2K4, PFDN5, PLCD1, TIAM1, BCL10, CMTM1, TNFRSF4, TNFRSF1A, CCL2, CTSL, HTATIP2, IL12A, CD68, BIRC2, BANK1, TAL1, HTR3A, IGFBP3, KLRC1, CCR5, LYPD3, PPP3CB, TNFSF11, SELL, IGF1, ICAM1, PTGES, CD63, PF4, PDCD1, PLCG2, AKT1, ITGA1, UBC, CXCL5, CREB1, TLR7, VPS18, LST1, XAF1, ITGB5, CSF1, IL15, ODC1, NCOA6, MSL1, PRKCI, IKBKE, HDAC5, RHOC, TNFRSF10B, TCF20, BCL2L1, STAT1, LTBR, GNA11, PIK3C3, PRKCH, PIK3R2, TNFSF14, IFNGR1, GUSB, MMP15, NOTCH4, RBL1, PIK3R3, PRKD3, TGFBR2, IRAK2, CREBBP, PTGER2, PPP3CA, CD96, GNB1, CD82, CHST15, VWF, GYS1, BCL2A1, CD70, GATA1, CTNND2, SGCE, IL6, PLCB4, BIRC5, MAP3K14, IL16, MTSS1, PIP4K2B, MIF, JUN, TPSB2, ITGAM, CEBPB, FLT3LG, CD3G, SMAD2, SMAD7, UBXN11, MAP3K1, MAP2K6, DAPK1, ECM1, GNA12, ZNF675, IL4, RBPJ, CYSLTR1, NFATC2, HMOX1, CXCL8, NRAS, TRADD, GNB3, GK, MAPK12, NKIRAS2, CFL1, C9orf78, MALT1, PDE4D, ADRB1, ICOS, LTC4S, CD3E, IL6ST, GNA13, CCND1, MAPK7, PTEN, MAP2K1, STAT4, CCRL2, TNFRSF1B, TBK1, TRAF6, TSHR, CCR4, LTA4H, CD244, CCL20, CXCR3, CD160, MAPK8, TRAF4, TRIM10, PNN, TBXAS1, EDARADD, ISCU, NR4A1, CD80, CD37, AXIN2, CCR10, MAPK14, RAF1, MMP11, EIF3E, CD83, BLNK, TNF, CEBPG, A2M, PIK3C2B, IL12RB1, ERBB2, PPP3CC, ANXA1, PTGER3, ITGA7, CBFB, PTPRC, SELPLG, TBXA2R, CD6, ITGAL, HK2, IL1B, FZD1, MAP2K2, NOTCH1, BRCA1, CLEC3B, RET, MYD88, CD5, PDE4A, CD69, ATF2, NF2, TNFAIP3, NOTCH2, EDN1, MGAT5, IL2RA, HRH2, EPHX2, ENG, SOS1, CD1C, TNFRSF8, CSF1R, BAX, FASN, CD8A, NR3C1, CTNNA1, SHC1, CD40LG, NIBAN3, CD79A, JAG2, TLR4, PPP3R2, IL1RAP, CCL22, ANXA5, FAS, HPSE, HPRT1, PIK3R5, CD3D, B2M
Column: pone.0123904.s003.xlsx-Sheet1-Unnamed_0
Caption: of 22.94 (inter-quartile range: 21.28–25.24) and a median SD of 0.7 (inter-quartile range: 0.59–1.04) (**S2 Table**)  Summary of the univariate analysis performed during phase 1 screening.In this phase 93 PBMC samples, equally distributed among controls (Con), adenomatous polyps >1cm (AP) and CRCs stage I-IV (stage I-II, n = 17), were profiled with 670 genes. The table displays only those 534 genes showing expression levels above the limit of detection for more than 50% of the samples or a good PCR amplification. Mean, standard deviation (SD) and median values are reported for four main analysis groups (Con, AP, CRC and AP plus CRC (AP-CRC)) and for two subgroups: CRC stages I-II only (CRCI-II) and AP plus CRCI-II (AP-CRCI-II). During the univariate analysis, the disease groups/subgroups were compared to the control one and the AP group was evaluated against the CRC one. For each gene and for each group analysis, p-values derived from Student’s t-test and Wilcoxon rank sum test and fold-change (FC) linear values, derived from the mean or median, are reported. In addition, the table indicates if the gene was selected for the phase 2 screening (163 genes) and in the final 29-gene panel.(XLSX)  Click here for additional data file

Paper: PMC4395254
